Paper: PMC8048883 (part 3 of 3)
Source: Rummagene, which extracts columns of genes from supplementary tables. Genes are given as human symbols even where the study used another organism, and not in the table's order.

Column: table5.xlsx-Sheet1-gene_symbol
Caption: Click here for additional data file
Genes (1758): ICAM1 VPS4B KRT2 ELAVL1 SEC22B PFN1 SNRPD2 SNRNP40 MRPS6 DYNC1H1 TACC3 PKP2 GMPPB ZC3H18 GNG12 SMC2 PGM2 ATP5F1B GNG5 OPTN SON VDAC2 NUCLEOLIN RRAD FUS PSMD4 SLC25A5 CCT3 NOMO3 DES ADAR VAMP3 EEA1 RAB5C AHNAK DDB1 TUBA1A ANXA8 HSPA8 AK3 GOLGA1 SNRPF RPS4Y1 UBE2L6 ADNP NUFIP2 IPO9 LAP3 RPL18A RAD50 ALDH18A1 PPIC VCL PRDX2 TWF1 MCM7 MYH3 AP2B1 SAFB NRBP1 RPL10A SMC1A PSMD6 MRI1 SEPTIN9 ATL3 ALDH4A1 POLR2A GFPT1 NME1-NME2 DIAPH1 RHOA VPS35 H2AC12 RPS8 NUDCD1 ST13 PTRH2 RHEB CNN2 AHCY SPTLC1 SMCHD1 ALDH1A3 PSMD1 RARS1 LARP4 LARS1 DST YKT6 HLA-C BOP1 UBQLN2 RNASEH2A PAK2 TBL3 AHSG MTA2 CS PHGDH PABPC4 USP7 RPS5 ATP5PF CPSF1 CSTF1 OTUB1 LRRC47 DDX46 NIBAN2 HSPA5 VCP SNX2 DNAJC7 CHID1 TUBA4A OXSR1 NPM1 SQSTM1 ARPC3 NCAPG DDX21 PAPSS2 SUMO2 RAB7A COIL DNAJC8 MNAT1 RPS4X SGTA CTSZ GNPDA1 ERCC6L2 POFUT1 FXR2 SLC7A5 PRPF4 GLUD1 ACAT1 PDCL3 CAPN1 SSBP1 EPHA2 HNRNPL RCC2 THBS1 PLS1 KRT6A CAST RAB32 ARPC5L NUP93 TOMM70 EPS15 FKBP1A PDCD5 PDAP1 EIF4H TNFAIP2 MARCKSL1 YBX3 POLR1C CTSC SHPK RBMX RPL35 PFN2 ITGA6 PDCD6IP MYH10 ZCCHC8 LETM1 PYCR1 P3H2 HSD17B10 ASPH DNMT1 SERPINH1 ARPC1B PDLIM4 TMED9 PDLIM1 PRR14L PDLIM5 PSME1 HNRNPR DDOST LMNB1 ERH PPA1 NARS1 CTSD HTATSF1 UBQLN1 GPKOW TRMT1 BTF3 MCM3 ARHGEF1 TOMM22 KLC2 ATP1B3 BZW2 DDX41 COPG2 NME1 RTCB GLS RAB35 SEC23A RPSA RPL23 FLNA RAB1B ACAA2 TMEM165 VAPB SNAP29 RBM25 PMPCA TPP2 COPE NHERF1 BAZ1B GOT2 CPAP PPP1CB CANX PYGB DPP9 SRSF5 RABEP1 MANF NAGK VPS26A COX5B CDK1 ELAC2 PBDC1 NSFL1C ACTN1 RO60 VDAC1 RPS2 PARVA RRM1 SOD1 PANK4 ALKBH5 PPP2R5E PDIA3 CLINT1 FEN1 EIF3I BANF1 NUP205 GTF2I DNAJB1 DOCK7 FSCN1 ECPAS DNAJA2 NAE1 DNAJB4 NUDCD2 STK4 TAGLN2 LGALS3BP MINK1 TXNL1 AP1S2 CCDC50 NUMA1 RPL10 DTX3L LOX SH3GL1 PFDN1 P3H1 HGS RPL21 ANXA7 CBR3 PDS5B KPNA2 OTOF MAPRE1 LARP4B LIMA1 SRP9 BAX RCC1 RABGAP1 ACADVL PPP6R3 PGAM5 ZNF326 RANGAP1 KRT14 GTPBP4 ACTR2 EEF1G RPS3A ZYX EIF4A2 MYH9 GBP1 UNC45A ACO2 PLOD1 UBAP2 KALRN COTL1 TOP2A EEF1B2 PDIA6 EXOSC8 RBM17 ARFGAP3 EML6 DAD1 HSP90AA1 RNPEP AP1S1 AP1B1 TRIM21 RAB5A TRAF2 DKC1 CLIP1 EPS15L1 S100A11 CTSA MYL9 EPB41L2 GAPDHS NUP35 PICALM IPO4 RPL7A EZH2 PACSIN2 KLC4 COPB2 AKR1B1 SCFD1 SF1 PPFIBP1 ERO1A SUPT6H CAPRIN1 SLK PNPT1 AHSA1 FAM120A DHCR7 ETHE1 SLFN13 CUL4B YES1 STOM TYMS ASNS SRSF2 RAN PPP1CA KRT78 ARPC5 FNDC3B RPA1 FER1L6 RPLP2 RAB14 RPL7 RBM34 DYNC1LI2 PYM1 HNRNPH2 SCAMP3 CLIC1 AARSD1 UBAP2L MX2 SSR3 EIF4G2 UBL4A GLRX3 UPF1 SRP68 SEC13 PDCD4 OPA1 DHRS1 SMU1 UBE3C ATP2B4 VCPIP1 HSPA4L FLT3 HKDC1 ELOB GNL3L MAP4 SF3A1 NCBP1 RAB10 RUVBL1 RAB3GAP1 GDI2 SLC25A22 TSPOAP1 WDR1 RPL17 KRT3 ATP2A3 YARS1 TUBB2A PRKCD PHF5A EIF3A FKBP3 PRKCSH ACTL6A PPP2R2A NUP88 DSTN KRT19 VDAC3 PTPN1 ADK SP100 ZGRF1 SYAP1 MEA1 RPS25 FLT1 LGALS1 SAE1 TXN ANXA1 KRI1 HDGF EEF2 DCTN2 CCDC88A GOLGB1 TBCA MTHFD1 ERC1 KRT9 KRT12 RPLP1 TARS1 HNRNPA3 RPLP0 PSMD5 USP14 AP2M1 SSRP1 ABCE1 RAD21 EIF2S3 CTPS1 ACO1 CAP1 KIF5B GSN EIF1AX BLM SLFN11 PLS3 TGFBI RAB9A ARFGEF1 RPL12 SEPTIN6 TBK1 EFHD2 AARS1 MT-CO2 HAT1 KRT77 PGAM1 RPS17 PDXDC1 HSPD1 STIM1 RPL29 DUT CAPZA2 GMPS OAS3 ALDH2 HDAC2 MME DDX23 POLDIP3 HLA-A PGM1 SAFB2 ATIC PSMC2 RAB1A PITPNB PHF6 STAT1 RAD23B MPRIP PMPCB NEDD8 CCDC171 CPNE3 PRPS2 ATP1A1 FKBP10 LASP1 RBM28 PSMD7 ACTBL2 PALM2AKAP2 SMS C11orf58 RBBP7 GNL3 FABP5 TRIP11 LRRFIP1 ZC3HAV1 PUM1 CD151 ROCK2 SPART RPS12 APEH CKAP4 COPS3 PRKCA ACOT7 MRPS18B TOMM6 TTLL12 MYO18A PRPF3 KRR1 GMFB NUCB1 UQCRB SRP54 GANAB TRA2B MSH6 RBM10 MYL12A FLOT2 SPTAN1 TFG DHX9 CEP63 PRPF8 HPRT1 GNS RPL31 VARS1 HSP90B1 CSTB RUVBL2 CSTF3 LZTFL1 EIF3E MSN RPS9 EIF3L GINS3 QDPR SARNP MAGED2 KRT1 SUCLG1 PFDN4 MRPL53 UBE2N TBL2 KRT4 ATP6V1E1 MAP4K5 MSH2 DECR1 KPNA1 YWHAG GALK1 CDC5L PURA KARS1 GNAI3 SF3B5 NLE1 PSMB1 SEC24C SNRPC HIBADH ATP2B1 FLII NUTF2 EDC4 NCAPD2 EIF3C LTA4H CRKL NDUFS2 SCP2 KYAT3 GAPVD1 SNX6 ZNF185 TOMM20 SEC16A ACLY PDHX HNRNPH3 NIN STK10 DYNC1LI1 NDUFS6 PDHB HNRNPA2B1 MARCKS LARP1 ABCF1 IGF2BP3 PSMB2 GART DHX15 SF3A3 LCP1 LMNA MDH2 DNAJC11 KHDRBS1 PLEC OXCT1 SEH1L HSPE1 PFAS NME7 PCK2 HMGA1 PFKP HNRNPA0 SUCLG2 TNIK PLIN3 YWHAE DTD1 QNG1 CDC37 TALDO1 TSR1 FYCO1 ATP5ME SRSF9 EHD1 NCLN PRMT5 NUP214 PPME1 HNRNPM DLST AGPS IKBIP IFI35 LMAN1 TCEA1 RAB18 ACTN3 EXOSC4 STMN1 CARMIL1 BUB3 ZNF346 H1-0 RPL23A AP3D1 ZFR HNRNPF EIF2B3 DHX38 SMARCA4 RPL9 GLRX5 DDX6 NTMT1 FAM184A WDR5 ITGAV TUFM ANXA5 SEC63 SPATS2 SERPINB1 DDX50 RPN2 PLCG1 NUDCD3 KIF11 TRMT10C EIF3B VPS29 RPS13 RIC8A XRCC6 CUL2 ALDH9A1 CCAR2 KLC1 EML3 PCBP1 ACTR1A C12orf57 ERP29 GATAD2A P4HA1 NAP1L4 ARF4 ITGA3 POLR2H RSU1 CDK5RAP2 FUT8 TPI1 DUSP3 TRMT112 RRP1 CTBP2 ANKS1B PLAA PSMC6 SLC25A24 HOOK3 BCAP31 DNM2 CYB5A TXLNA EPB41L1 ARCN1 PPFIA1 PELP1 RPS27 DNM1L PSMC5 PUF60 CIAPIN1 GORASP2 TXNDC17 ZW10 OSBPL11 NAPA RCN1 SH3BGRL S100A6 NONO RPS26 PFDN2 ALDH1B1 XRN2 GNAS LAMP1 NENF SSB NES WTAP GNB2 CD2BP2 VTA1 FECH TUBA1C PFDN6 CSNK2A2 DPYSL2 CDK6 SNRNP200 CPD VASP LUC7L3 RPL28 ATOX1 MRPL11 RRBP1 RPS6 VTI1B L2HGDH PMM2 STX12 CCDC47 POLR1B USO1 PSMA4 ANXA6 ATP5MK CPSF7 CNP CCT7 CRK GFAP PHB2 WARS1 EIF4G1 MAP1B CFAP20 RANBP1 ZMPSTE24 SART1 EXOSC6 SLC25A11 TSLIG3B PTPN11 AAK1 HADHB OGFR GOLPH3 SEC61A1 CNDP2 GNB4 RPL13A SLC2A1 PPP2CA PDGFRA SKP1 CDK5 NAA15 KIF5A COPS4 ANXA3 TMPO DDX39A HSPA1A ERLIN1 MRPL12 SF3B4 HSPA9 GFPT2 IDH1 ANXA2 KIFC1 ILF3 CEP290 H1-5 STK24 CEP131 CMAS LAMC1 NUP153 CSNK2B SCCPDH UBA6 DEK CD59 ATAD3B HSPBP1 TPM2 ERC2 CYB5B ALDOA RPS11 PRPS1 IARS1 MAPK1 FKBP4 MCMBP CHD5 RRM2 PTGES3 NFKB2 ATP2A1 CSTF2 KRT73 HDLBP RRP12 PTPN12 ACTN4 UBA3 DPP3 EIF3F HCCS PSME2 EIF5 DBN1 RCN2 EIF2AK2 PPIA CKAP5 IFI16 WBP2 CCDC6 DR1 AIP IPO7 RNF20 VBP1 RAB11B POLD1 TKT CD47 RPL13 CAPZA1 ATP6V1F PSMB6 TRAP1 ALYREF KRT15 CBR1 DRG1 XPOT IGBP1 ESYT2 C14orf119 ERBIN FAU PITPNA NUDC NEBL GNA13 TJP1 SPAG9 TUBB4B PSMA2 HNRNPDL DNPH1 ALDOC ATP5PO LRRC59 LUZP1 MCM4 BSG RPS28 PRPF40A TMED10 RAB13 HSPH1 AK9 TTBK2 EHBP1L1 PAIP1 RPL27A TIMM23 PPIF EIF2S2 EIF4B CALU KANK2 PTCD3 YWHAZ ERP44 GSS ISG15 NDUFA10 DBNL EMC1 POTEE UQCRC1 KPNA6 EFTUD2 COPS5 CLPTM1 ATP5PD PTPN23 DNAJA1 NEDD4L RER1 ATG3 PA2G4 ACTG2 RPL4 IFIT1 GRWD1 NIT2 OGT SFXN1 MAP7D1 NAT10 EIF4A1 CTSB WDHD1 GTSE1 PABPC5 SNRNP70 DFFA PEBP1 GAPDH TTC1 GBF1 RFC2 CTNNA1 CEP170 VAT1 CD2AP PRDX1 ARFGEF2 NUP37 NBN GLOD4 KRT7 TPM1 G3BP2 HSPA2 GIGYF2 OAT HSPB1 HNRNPAB ATP6V1G1 YTHDF2 USP5 CEP41 KPNA4 CSE1L TBL1XR1 EDF1 RDH11 PIN1 RTRAF FHOD1 EIF3J ZNF207 COLGALT1 ADRM1 ALDH6A1 PSMD2 GTF2E2 CLTC OSBP NDUFB10 BZW1 FXR1 UGDH PLOD3 CFL1 STIP1 NOP58 FUBP3 AAR2 AKR1A1 SHCBP1 MACROH2A1 RBM39 AKAP12 ACAT2 DCPS H2BC9 DIP2B RBM14 FIP1L1 PYGL MCM6 TPT1 KRT18 PSME3IP1 PRP4K OAS2 RDX QRICH1 LDHA FKBP8 UBQLN4 NCKAP1 ATP2B3 DENR KRT75 MYH14 ESYT1 L3HYPDH LEMD2 CCT6A H1-10 PPM1A POP1 SHMT1 SNX1 DIS3 CD44 GOT1 DLD GSTP1 NOP2 RPS18 TUBA3C SNX3 AP3S1 SERPINB8 RAB12 DPYSL3 PSAT1 ATXN10 GRB2 UGGT1 PSMA3 CCT2 LUC7L2 PGLS LSM3 IMPDH1 XPO1 SRSF7 PLXNB2 TBC1D2 MFN2 PRKAA1 RTN4 ACSL3 CALR NSUN2 PDLIM7 ROCK1 TF CAD EBNA1BP2 NLN ATP6V1A LRPPRC C1QBP SLC16A3 SRSF6 RAB11FIP1 ADSL H4C9 TBC1D15 UBR4 PKN2 CCT4 KRT72 NCEH1 ATAD3A RSL1D1 SCYL1 DDX18 RHOG GSTO1 DBR1 CUL3 APMAP NUP133 ACTN2 GPS1 SUB1 SFPQ NIBAN1 RPS24 ATP6V1B2 PSMC3 SMARCC2 COPZ1 PCBP2 ELOC HK1 KRT85 USP10 ZRANB2 TBC1D23 YAP1 NEU1 MYOF SND1 EMD CLTCL1 FERMT2 EIF5B CPSF6 RAB23 PRKAR1A WBP11 SSR4 STRAP LAS1L AXL EIF5A MGST1 DARS1 CAP2 DNAJB11 COPB1 WNK1 SNX12 GGCT TXLNG RFC1 PSMB5 UQCRC2 TAX1BP3 ADGRE5 EXOSC10 IST1 RPS15A SPECC1 GEMIN5 PIK3C2A RPS14 ADH5 ABCF3 RPL11 PSMB7 STOML2 OLA1 F11R PARN DHX16 HSPA4 NUP188 RPS19 CDC42 WDR82 JPT2 PSMD12 NAP1L1 PGK2 ACTG1 ACACA SRSF1 TOMM34 SHMT2 GFM1 SLC25A6 SRRM1 TRIM28 CCT6B CNOT12 UBA1 NAA35 PFKL CLTA UAP1 SCAF4 PALLD AACS TGM2 ARF3 COPG1 EIF3D AIMP1 NT5DC1 FH APOL2 MATR3 PPP1R18 IFITM2 PHF3 ITGB1 KRT10 PATL1 TAF6 SLC3A2 PSMC1 MTDH FBL SMC4 YWHAH DYNLL1 TPD52 EZR PABPN1 PNN KTN1 SF3B3 EIF6 TCAF1 AHCYL1 PCNA PSMA1 PES1 TWF2 PRDX5 CDC27 GOLGA2 RPS21 PPAN TSPYL1 RPS20 EIF3M UBE2V1 GOLGA3 MMUT PGK1 TUBB SRRM2 TPBG RRP1B XPO5 RMDN1 TPM3 RAB34 FTSJ3 SPTLC2 GRPEL1 FHL2 RAB6A YBX1 MYO1B CNN3 SFXN3 STX5 DNAJC9 PRKCI EML4 NUP107 PSMD3 MRPS22 EIF1 DSG2 CHD4 CACYBP TPD52L2 SH3KBP1 MRRF RBM12 G6PD PITRM1 EPRS1 RPL32 IDH2 UBE4B RAB3B TCP1 TNPO1 WDR44 YLPM1 RPS3 TM9SF3 AIFM1 SEC31A MDC1 IFIT3 FAF2 FLT4 RSL24D1 DCK ENO2 TELO2 PDIA5 PFDN5 EIF2S1 EEF1A1 PPP2R1A ANXA11 CYFIP1 PHB1 SLC25A13 GSK3B STXBP1 ATXN2L EMC3 TMEM109 PPIL4 FAM114A1 HM13 PPID SUGP2 HSPA14 RACK1 BAG2 MVP THOP1 CAND1 TFRC MIA3 KRT17 TRIM25 PGD H2AZ2 ZNHIT6 AP2A1 TXNDC5 GID8 GNAI2 CLIC4 ABCF2 NUB1 S100A13 PSMB4 TP53I3 PODXL CCT8 TUBA1B SMTN PTK2B NNT TUBB3 TOP2B MRTO4 PTBP1 PKN1 DDX17 SPTBN1 PSMG1 PPM1G SYNCRIP GINS1 SNX5 KIF20A GLG1 CCDC18 SUPT16H CHRAC1 TM9SF2 SEPHS1 ACTR3 SMARCA5 PSMA7 ITPA SERPINB6 PAWR CAPZB C12orf43 BASP1 ATP5F1D ETFB UBE2L3 KHSRP DYNLL2 GOLGA4 ATP2A2 EIF3H RPL3 NMT1 ARHGDIA ECH1 HSPA1L TRMT6 TDRD7 RBM4 RANBP2 EIF4EBP1 C9orf78 TOP1 COX17 ITGA5 CAPN2 GLB1 CAVIN2 AP3B1 PPP2R5D CAV1 RPN1 PKM FLOT1 YWHAB AAMP KPNB1 CHD3 TUBB6 CYCS SQOR CLTB PAICS PLP2 UTP14A SPATS2L XRCC5 UPP1 PAPOLA NDUFV2 NELFE PPP1R12A MTREX CAPG ANLN SFN DNAJB6 PDHA1 TP53BP1 PDS5A NPEPPS ACYP1 SRPK1 MAVS MACF1 HNRNPK CHORDC1 GCC2 RPS6KA3 MPHOSPH10 CHMP5 NDC80 ATP5F1C CAVIN1 RALA RPAP3 SNU13 STT3A CSDE1 GDI1 NDRG1 PTMA SRP14 TRAF1 PTGR1 MYO1C RBBP4 KIF2A HADHA RFC3 GOLIM4 MLEC SAMM50 PPM1B EHD4 UBA2 TCF20 ACBD3 LAMB1 FLNB PRPF19 JUP UBA7 KRT84 CALCOCO2 PPP1R8 TAF15 CLASP1 RNMT PGRMC2 NOLC1 HUWE1 HCFC1 PRRC2B PKN3 HSD17B12 ARAF SRRT CDK5RAP3 SRPRB NDUFB11 TMF1 BLVRA SMARCA1 YTHDF3 CPT1A PRPSAP1 GNB1 PM20D2 TMX1 ADPRS MYG1 CBX3 TIMM44 ATP5MG KIF4B AP2A2 CMTR1 RPS7 CTTN CAND2 NPC2 CALM1 NUP54 CHMP7 IPO5 RPL35A TK1 PNP CCDC186 CCDC150 MAP1S CCAR1 ARHGAP1 THRAP3 PRPF6 LMNB2 NOP56 ARFIP1 RAI14 EXOSC7 MCCC2 NDUFS3 CDV3 NDUFS1 MYL6 AARS2 SNRPD3 SEC23IP LSM2 PPIAL4G PARK7 PANK2 SNW1 U2SURP CFL2 RPL18 SYTL2 RAD23A EIF4G3 KDR CCDC141 PRDX3 DCXR ZC3H15 FUBP1 CDKN2AIP SAMHD1 EXOC4 AGK PREP SF3B2 PSMD11 SMC3 RAP1A CASP3 ANKHD1 CCT5 SBDS PDIA4 MYBBP1A IQGAP1 STRBP CDKN2A PEPD ENO1 OGA MAT2A RIPK1 HMGB2 CHCHD3 DDX49 DDX5 TPM4 TMOD3 YWHAQ COPA ACTR10 DNAJA3 UQCRFS1 PARP1 EIF4A3 BAG3 FAM50A GIPC1 RRAS2 RPL36 DLG5 CTNNA2 FARSA PDCD11 MCM2 COA6 PSMD14 HSP90AB1 ARF5 AP1M1 CCDC22 RECQL DDAH2 NASP TCOF1 PCNP SRP72 PABPC1 ZNF516 KATNAL2 UGP2 SPAG5 RPL36AL MAN2A1 PSMD13 RPS6KA6 DTYMK PRDX6 TBCD AGTRAP UBE2M MBOAT7 SERBP1 TMSB4X STX7 TCERG1 CORO1C RELA UBE2O FKBP15 CETN2 DHRS7 H2BC3 P4HA2 VIM ANKRD30B ENO3 SAAL1 NPLOC4 MEAK7 PPIB S100A16 PSMA5 ACOT9 ETFA RPS16 SPARC CHD1 AP1G1 SLC25A3 NUDT2 PNPO PAFAH1B3 DHX30 PSIP1 EIF2A PAFAH1B1 HMOX2 IGF2BP2 FARSB RPL6 TJP2 GRHPR RAP1B G3BP1 TAGLN3 MDH1 ACSL4 KRT8 MYH11 SRC PGM3 RPL5 TAGLN ANXA4 OGDH SH3BGRL3 CUL4A SF3B1 PPP4R2 SUPT5H SRP19 SUGT1 DHX36 PSMC4 CAT PPM1D COX5A DDX3Y RIPOR1 RAB8A GNL1 UBE2K CROCC SYNJ2 MX1 NUP98 RNH1 PML ARPC2 FKBP5 NSDHL LDHB STT3B ATP5F1A PPP1R13L P4HB SYNM MIX23 IDE RFC4 STMN2 DRG2 ECHS1

Column: table5.xlsx-Sheet1-DEP_symbol
Caption: Click here for additional data file
Genes (5): ITGAV BASP1 TGM2 TPM1 ITGA5

Column: table5.xlsx-Sheet1-tgfb
Caption: Click here for additional data file
Genes (1619): PICALM DKC1 RPL23 CMAS MSN RPL9 SYNM SERPINB1 SMU1 CHORDC1 TXLNG UQCRB UBA3 PRPS1 NBN CCDC88A SF3B4 EIF3A SNX5 RPS11 RIC8A COIL CAP1 SNX12 NOP58 TBC1D15 COPE GNB4 IGF2BP3 HSP90AA1 ABCF1 CEP41 DNPH1 PYCR1 SLFN13 MIA3 PTPN11 MYL12A RPS28 QNG1 STIM1 RPL23A XRCC5 SYTL2 CSNK2A2 TRAF2 SOD1 CNDP2 CKAP5 TUBB2A CSTF3 RPS20 PRKAA1 TBC1D2 FYCO1 SH3BGRL TSR1 GTF2I SP100 SLC2A1 NES EIF4H CD47 FAM184A MDH1 PGLS ITGA5 ROCK2 GMPPB COA6 EIF2AK2 ZGRF1 NEDD4L RFC3 EDC4 STMN1 GRPEL1 GFAP ATP5PF PFDN4 PPIL4 THOP1 YLPM1 TYMS TTLL12 RPL12 RSU1 HMGB2 CRK EXOSC4 GNG12 TUBA1B PACSIN2 PDLIM4 POLD1 NME1 SLC25A6 PPP1R18 GCC2 EXOSC6 ALKBH5 ARPC1B ACOT9 DDX23 PSMB2 MYO1C NCEH1 SERPINB6 ERLIN1 RPL13 FLOT1 ATP5MG ARFGEF2 UNC45A FKBP5 VTI1B PPM1B PFDN6 PKN3 SSRP1 LDHB PRDX6 SH3KBP1 TRMT6 PABPC5 FUBP1 MRPS22 GNPDA1 NCKAP1 ERO1A RPLP1 SNRNP70 FUS KPNA1 NIBAN2 LAS1L SAE1 DDX49 FLT1 SPECC1 TXNL1 RBBP4 PRKCA QRICH1 NAA15 SAMM50 PPM1D GID8 EIF2A CFL1 PGRMC2 POLDIP3 PFKP GINS3 AIP PSMB7 PM20D2 MEAK7 HSPE1 HSP90AB1 UBE4B NASP ERBIN PTPN12 PSME1 HOOK3 PPM1G RECQL TWF1 CPSF1 PDLIM7 FIP1L1 PAK2 HNRNPA0 CDC42 PPP2R5E PSMD11 USP14 GBF1 CCDC150 PNPT1 DDX39A DHX36 RPAP3 DHX16 PATL1 AP3S1 VPS26A YARS1 TCEA1 PITPNA DDX5 SF3A1 GLRX3 POLR1C VARS1 MTREX UQCRFS1 LARP4 PRPF3 EIF4A3 NDUFB11 HSP90B1 ANXA11 VCPIP1 RPL35A LAMC1 AHSG GBP1 WDR44 DPP9 CDK5RAP3 NUDT2 PPP1R13L GSK3B CTTN ACADVL SLC16A3 GATAD2A FLII FAF2 SRP9 EHD1 RAB3B KIF4B HNRNPL DYNC1LI2 COPS5 GAPDHS NAP1L4 DNAJC11 SMC4 ESYT2 ROCK1 PTGES3 CHD1 PTK2B RTRAF AAK1 HMOX2 STK24 CD2AP PSMA5 LZTFL1 CPNE3 TM9SF2 POFUT1 HSPH1 LARS1 ACLY BANF1 EPHA2 UBE2K MTHFD1 ATP6V1E1 ALDH1B1 DNAJA3 CAT CLASP1 RTN4 YAP1 LIMA1 NDRG1 TBC1D23 FLT3 SEC61A1 RANBP1 COLGALT1 KPNA6 MYO1B CCT8 AIFM1 PALLD SNAP29 WBP11 OGDH NEU1 COX17 CTSZ MRPS6 KHDRBS1 FHOD1 TPM3 ITPA ACAT1 GLOD4 IFIT3 AIMP1 PDS5B ATP2A3 AP3D1 NSDHL GPKOW P4HB WARS1 PLOD1 OSBPL11 EXOSC8 NMT1 DNAJA2 EHBP1L1 TCF20 SUPT16H NOP56 PFDN1 AHCYL1 FXR2 SCFD1 ACTR3 STRAP RRBP1 EZR PANK2 PAPOLA ABCE1 DDX41 KRT75 GTSE1 CCDC18 MAN2A1 XPO1 COX5A SLFN11 VPS4B S100A16 RMDN1 SPART GSN CEP170 DNM2 CPT1A ATP6V1F RAD23A GAPVD1 CPD XPOT HMGA1 GART YKT6 TPD52L2 LAMP1 CAND2 RARS1 ATP1B3 DDB1 AARS2 MYBBP1A UTP14A OPTN CAPZB CAD LMNB1 POLR2A DR1 CLTB STIP1 EIF3I GFPT1 DNAJB11 TIMM44 CCT4 TPT1 ATP5F1A RRM2 TUBA4A CDK6 PKN2 MAP1S ARPC5L LRRC47 SNRPD2 RAB14 LRRFIP1 MX1 VDAC3 PURA SEPHS1 TOMM22 MME DNAJB6 AGPS DYNC1LI1 PPP1CA NLE1 NUP98 MRPL12 TXLNA SEH1L CSTF1 TOMM6 MINK1 ATP5MK PTRH2 HADHA GLB1 PFDN2 ACYP1 RIPK1 CAPZA2 TMX1 CLIP1 MAPK1 ARHGAP1 PSMC6 PSMA3 CSTB RAB1B SND1 ZW10 IPO5 CPAP HSPA2 RBM28 S100A11 MRRF GEMIN5 EIF2S2 TBK1 PSMD6 TP53BP1 PPFIA1 MSH6 RAI14 BSG PAPSS2 RPS12 HCFC1 BAX HSPA8 ANXA7 UGGT1 DDX46 CAVIN2 PDHB DTX3L EIF3C PDIA6 TMED10 MYH11 RAB13 OXCT1 SNRPF AHCY PGAM5 RHOG ITGA3 ERC2 COPS4 ARPC2 ASNS STX7 KIF11 MIX23 CANX RPL13A KRT1 CNN2 GDI2 CKAP4 CCT3 EFHD2 HSPA14 EIF2B3 DHX38 ACTR1A TRIM25 G3BP2 POP1 NIBAN1 CHD4 HNRNPF HSPB1 PHF5A DDX3Y SCAF4 PSMB6 PMPCA YBX3 SEC63 FKBP4 OGA CHCHD3 UGP2 TALDO1 FAM50A KPNA2 ANXA6 NAE1 MMUT NT5DC1 SERPINB8 PFN1 RAB11FIP1 NPM1 UGDH NDUFV2 DENR DDX18 ATP5F1B ESYT1 IARS1 CHID1 VAMP3 ATAD3B UBE2L3 ITGAV EZH2 DPP3 RPN2 IPO4 TF KANK2 OTUB1 SMC2 GIPC1 HSD17B10 SERPINH1 ACTG1 ALDH4A1 NUP88 NDC80 RAN EIF3B CALM1 CORO1C CAPN1 DRG1 PEBP1 GOT1 CDKN2A SLC25A13 ATAD3A RPS14 CFAP20 SGTA ZMPSTE24 YTHDF3 SHPK NDUFS6 MYH14 G3BP1 CLTCL1 KRT78 KARS1 KRR1 SPARC ALDH1A3 PSMC2 VDAC1 TBL1XR1 NUP35 TMOD3 SRRM1 CFL2 CCT5 NFKB2 MYOF PGM3 GNL3 TUBB6 CCT6B TMEM165 VTA1 VPS35 EIF3E RAB1A CDV3 PREP NUB1 CAV1 RABGAP1 ATP5PD RNH1 HDLBP RPS27 SRP19 HSPA9 MLEC DNAJB4 RBM25 CDC5L RPL28 DDAH2 SRRT PML MAVS CHD3 NPLOC4 YWHAQ PLAA LGALS1 TGFBI PPIA BLM MTA2 ARHGDIA EIF3M BCAP31 YWHAB LSM2 PTPN1 KPNB1 STOM PDCD4 EIF4G2 SEC22B XRCC6 TSPOAP1 L2HGDH SF3A3 NCLN JUP YWHAZ DLG5 DNM1L HSPA1L SMCHD1 S100A13 HNRNPM KATNAL2 RUVBL2 NAA35 CHMP5 SLC25A22 IGBP1 ERH ALDH6A1 TOP2A UBA7 TJP2 PPP2R1A PRDX2 MVP WDR1 RRAD CCDC141 NUP37 ZNF346 SMS GMFB ACSL3 KTN1 MCM2 ANXA1 EEF1G NUTF2 SART1 CRKL FSCN1 GNA13 H1-0 DHX30 ADPRS MRI1 H4C9 GNAS PPIC RNF20 PRRC2B APOL2 CHD5 SF1 AKAP12 PSMD14 GINS1 RO60 DNAJC8 PYGB RBM34 PSMD4 TUBB4B TRA2B PGK2 OGT IPO7 EIF3F FUBP3 AKR1A1 PPFIBP1 TMED9 RAD50 APMAP DHRS7 MYH9 PPP2CA ISG15 PRPSAP1 HDAC2 KYAT3 EIF5B SEC31A PSIP1 KHSRP ATP1A1 TPM1 C14orf119 PSME2 NUP205 CSDE1 CCDC171 RSL1D1 PPAN PDIA4 SLC7A5 SMARCA4 PSMD3 UBA2 PSMA2 LMNA TFG RBM17 CDKN2AIP UBL4A MNAT1 SUCLG1 RAB7A LUZP1 VASP ADSL TUBA1C PLXNB2 ANXA4 BAZ1B HSPD1 TPD52 SNRPD3 FH ATP5F1C YBX1 NDUFA10 TCP1 ARFIP1 NARS1 TSLIG3B CUL4B ATP6V1B2 PRKCSH AP2A1 RAB3GAP1 P3H2 RFC4 MAT2A DTYMK PPA1 RBMX NDUFS1 VCL BZW1 HPRT1 CCDC47 SFPQ SCAMP3 TBCD PSMD2 EEA1 SPAG5 ATP2B3 RPS25 CBX3 CYB5A P4HA1 RPS2 ZCCHC8 MAP4K5 TUBA1A YWHAE KRT19 PDXDC1 RPS3A ALDH9A1 RPA1 H2BC9 MARCKSL1 PTGR1 EEF1B2 XPO5 TPM2 RPL5 KRT12 DIAPH1 RSL24D1 HSPA5 RPL29 EDF1 PHB1 PGD PABPC1 OLA1 CCAR1 PDAP1 DNMT1 EHD4 KRT7 ZC3H18 RABEP1 L3HYPDH PARN CCDC186 ECHS1 GPS1 CLPTM1 CD44 FER1L6 TPP2 USP7 GTPBP4 CCAR2 ARCN1 UBAP2L PSMC1 RPS8 ECPAS GLRX5 RAD23B ST13 SPTLC2 STT3A EML6 ARFGEF1 TAGLN2 GLS HIBADH RPS6KA6 SCCPDH FAM120A DHX15 PSMC5 HKDC1 TPM4 MFN2 GIGYF2 WDR82 TSPYL1 DDX17 HAT1 ADGRE5 KRT77 SUCLG2 LUC7L3 ACTBL2 NCBP1 SKP1 CCT7 RNMT TOMM70 RPL6 BLVRA VCP MAGED2 FABP5 PDIA3 ZNHIT6 ETFA SAFB2 PRPF4 PARK7 PDS5A ATP6V1A DHX9 CAND1 ATP5F1D UBA6 GNG5 FLOT2 MCM6 MT-CO2 FLT4 C12orf57 USO1 THRAP3 CBR3 GTF2E2 TCAF1 DDX50 FARSA MARCKS TP53I3 SNX3 NNT NUP188 ZC3HAV1 CASP3 EXOSC7 IST1 ACBD3 ALYREF PNP TUBA3C AP1S1 FKBP10 ATP6V1G1 HGS USP5 GSS PRPF19 SHMT2 DLD STRBP SMC3 RNASEH2A EIF2S1 PDCD6IP PITRM1 MEA1 PPID RUVBL1 KRT85 HNRNPA3 BOP1 THBS1 PAFAH1B1 NCAPG TRIM28 GNL1 TAF15 DNAJA1 KIF2A XRN2 POTEE EIF4A1 WTAP RPL11 SUGT1 PTCD3 SEC23IP SRPRB F11R EIF3J PODXL PRKCI IFIT1 ENO3 EIF4A2 PLS1 NLN PSMB1 GFM1 VAT1 PMM2 AK3 NUDCD1 MYH10 ACTR2 NEBL HSPBP1 PGM1 AGTRAP DDX6 SNX2 DNAJC7 RPS17 NTMT1 ACTN2 DCK ARF4 CCT6A CBR1 PDCD11 ANXA5 RAB5C CSE1L SQOR CCDC50 DCPS DHRS1 PFDN5 KRT17 ANXA2 SF3B1 ATXN10 KRT18 ACTN1 IFI16 UBE2M EIF3L GOT2 NOMO3 KRT2 ERP29 DEK CLTC H2BC3 ZNF185 GGCT PSMG1 KPNA4 TELO2 CTPS1 CCT2 GLUD1 YTHDF2 TNPO1 AARSD1 DUT EPRS1 ETHE1 OXSR1 LCP1 PGK1 SRC DRG2 PRR14L RPS6KA3 COPG2 RTCB C12orf43 ITGB1 RPL7A TRMT10C CD2BP2 PNN RDX UPF1 CDC27 DBNL PRKCD CROCC ANKRD30B CNP ECH1 SMARCC2 GORASP2 PA2G4 CUL3 ACTN3 SH3GL1 WDR5 PABPN1 RPS18 GAPDH SF3B3 RACK1 SFXN3 PALM2AKAP2 TMF1 ACAT2 VPS29 CEP63 DCTN2 FERMT2 GOLPH3 UQCRC1 HSPA4L NOP2 CAPRIN1 PIK3C2A YES1 ACSL4 RCC2 PKM MCM7 LGALS3BP PNPO RPL7 SF3B2 SPATS2 EXOC4 EPS15L1 LARP4B COPB1 CAPN2 ERCC6L2 USP10 ACTG2 GNAI3 SMC1A HK1 RPS3 PBDC1 MYO18A NIN EPB41L2 HNRNPR TNFAIP2 CDK5RAP2 ALDH2 ARPC5 PARP1 DARS1 RBM10 DIS3 PCK2 TKT KRT72 AP1G1 ATP2B4 PKN1 DHCR7 RAB8A KLC4 COPG1 MRTO4 RPLP2 COPA EMC1 NUP133 UBE2O CLIC4 HCCS H2AC12 JPT2 EIF1 RPS19 BTF3 FTSJ3 KIF5B ACTL6A BAG2 ARPC3 RPS7 CEP131 ANXA8 IKBIP SRPK1 ATP2A2 PGM2 CD59 BAG3 ILF3 ENO1 KRT84 RAB10 OAS2 PPP2R2A PRKAR1A HNRNPH3 GANAB COPS3 NDUFS2 DIP2B TOP1 DBN1 ENO2 KRT8 CSNK2B PTBP1 ANLN KLC2 LTA4H SQSTM1 KRT15 PRMT5 SRSF9 CACYBP ZYX EFTUD2 MAP7D1 EXOSC10 GOLGA2 RCN1 ERP44 PSMC4 TRIM21 ACOT7 LAP3 TXN KRT10 STK10 CALU PSMA4 CHMP7 SPTLC1 ZNF326 EML4 CYFIP1 EEF1A1 HNRNPK SAMHD1 DYNLL2 PDIA5 CNOT12 FKBP1A VDAC2 GLG1 MPHOSPH10 LDHA SLC25A24 PCBP1 EPS15 RAB12 TARS1 PHF3 NUP93 GRHPR LMAN1 RAB9A ARHGEF1 MTDH PRDX3 NUP214 EIF4EBP1 RAB11B GMPS GALK1 H1-5 ARAF PRPF40A PPIF TTC1 FXR1 ATL3 OAS3 SFXN1 PRDX5 STAT1 PLIN3 MCMBP OGFR C1QBP TMEM109 ALDOC UBAP2 MANF PITPNB MYL9 SEC13 CUL4A NUMA1 TACC3 MCM3 TXNDC17 NUP153 PDGFRA C9orf78 EIF4B CTSC HSPA4 MCM4 NSFL1C PGAM1 CAPZA1 HSPA1A PSMD1 MRPL11 SYNJ2 LOX UPP1 PDCL3 ZNF516 AP3B1 TCERG1 SUGP2 NOLC1 RPL21 P4HA2 IDH2 TUFM GNB1 TAGLN3 PUM1 CCDC6 ETFB AP1M1 SLC25A5 NCAPD2 ZC3H15 PLOD3 RPS16 RPS13 SYNCRIP RPS6 CMTR1 SPATS2L IQGAP1 PANK4 TDRD7 TUBB DPYSL2 COX5B SAFB UBQLN1 SUB1 PPP4R2 EPB41L1 PSMA1 DSG2 SHMT1 PPP6R3 PLS3 IGF2BP2 PLP2 RAB18 MYH3 VIM CCDC22 DUSP3 MCCC2 SFN EIF6 CLINT1 NSUN2 KIF20A CARMIL1 FHL2 ITGA6 TOP2B PAFAH1B3 SRSF1 SNRNP200 GOLGA1 LMNB2 PSME3IP1 KRT6A CAST TIMM23 TGM2 ATP2B1 LAMB1 TAF6 KRT14 SCP2 PDLIM5 LUC7L2 BASP1 RRP1 CDK5 STT3B POLR1B DLST UBE2V1 SSR4 TPI1 TRAF1 GOLGA3 CNN3 SUPT6H COPZ1 NONO TM9SF3 EIF4G3 COPB2 RBM4 FKBP3 RPS26 RPL31 UQCRC2 FKBP15 MACROH2A1 TXNDC5 NENF CLIC1 SBDS ATP2A1 SNRPC PFAS HM13 CLTA KDR OAT UBQLN2 ADRM1 NAT10 SMTN KIFC1 TBL3 ADAR RAB5A EIF2S3 LSM3 CTSA AP1S2 UBQLN4 PES1 NRBP1 GNAI2 ZFR ACTN4 STOML2 RPL36 RBM14 TOMM20 RAD21 YWHAH SUMO2 PAWR TOMM34 ELAC2 MDH2 PRP4K RCC1 CTNNA2 TAX1BP3 NPEPPS NME7 SLC25A3 AACS RBM12 PSMD5 GRB2 PRPS2 EIF5 FNDC3B KRT9 AXL RFC2 PHGDH CIAPIN1 PCNA ICAM1 PDLIM1 TFRC IFI35 PRPF6 PPP2R5D PELP1 ANKS1B CAVIN1 RPL10A DFFA IDE PAIP1 CTSB TRIP11 GFPT2 SRP72 CETN2 PPIAL4G NUP54 VAPB AAR2 ABCF3 ATP5PO NUCLEOLIN ADNP ZRANB2 OSBP ABCF2 PPP1R12A PSMD13 RANGAP1 ATG3 ARF3 AK9 ALDOA UBE3C LASP1 HNRNPA2B1 RPS4X ADH5 DNAJC9 PFKL NUDC EBNA1BP2 COTL1 MATR3 DBR1 EMD SMARCA5 SSB G6PD YWHAG ACO1 LETM1 ATP5ME IDH1 SMARCA1 MAPRE1 ARFGAP3 RPL4 RAB6A MRPS18B DOCK7 RPLP0 KRI1 VBP1 NIT2 FECH AKR1B1 FARSB U2SURP H1-10 GRWD1 PYGL RRP12 LEMD2 PKP2 PEPD STX5 MBOAT7 DES ZNF207 RRP1B TRMT1 NDUFS3 DNAJB1 CTBP2 HTATSF1 DSTN SPAG9 CTNNA1 LRPPRC ASPH SNW1 RBM39 PCNP TRAP1 DPYSL3 SERBP1 EML3 MX2 PPME1 LARP1 PSAT1 CAPG ALDH18A1 KRT73 KIF5A SYAP1 RFC1 ACO2 RHOA ERC1 HDGF STK4 ADK WNK1 PTPN23 SRSF5 KALRN RIPOR1 UAP1 EIF3D NUCB1 SEC23A SNU13 MDC1 P3H1 KRT3 SEC16A SNRNP40 SNX6 WDHD1 PPM1A HNRNPH2 ACTR10 AHSA1 DTD1 QDPR SARNP NELFE RRM1 UBE2L6 OTOF NUFIP2 RHEB RPS9 RPL36AL PDHX LRRC59 SF3B5 RAB23 RDH11 IPO9 GNB2 AP2B1 ATXN2L SLK HNRNPDL GDI1 ATIC ELAVL1 MRPL53 DECR1 GNL3L CDK1 SRP54 HADHB TNIK SRSF6 TK1 SSBP1 SEC24C TUBB3 APEH PSMD7 ANXA3 PPIB TMSB4X FKBP8 EEF2 TCOF1 PPP1CB GOLIM4 PSMD12 ARF5 PYM1 FEN1 PMPCB CALR AP1B1 TJP1 RPN1 UBA1 NHERF1 PDHA1 SHCBP1 EMC3 SNX1 SRP68 TPBG AARS1 PLCG1 FAM114A1 PSMB5 RRAS2 NUDCD3 PSMB4 SUPT5H PSMA7 RAB32 TMPO GSTO1 FUT8 CDC37 CALCOCO2 TTBK2 OPA1 DDX21 NUP107
